Paper: PMC8009403
Gene lists read by software from the paper's tables and supplementary files (Rummagene). Names were converted to human gene symbols, whatever the organism studied; row order is not kept.

Column: v1.xml-Table_1-Unnamed_0
Genes (6): AK7, AK5, AK6, AK4, AK3, AK8
